Paper: PMC12284915
Gene lists read by software from the paper's tables and supplementary files (Rummagene). Names were converted to human gene symbols, whatever the organism studied; row order is not kept.

Column: AJI-94-e70130.nxml-TABLE_2-Antigen
Genes (13): CD19 CD4 CD8A FOXP3 IL10 IL7R ITGA1 KLRB1 KLRD1 LAG3 NCAM1 PTPRC TIGIT

Column: AJI-94-e70130-s001.docx-0-22c_Phenotyping_Panel_-_OVERVIEW_3
Genes (14): CD19 CD4 CD8A CTLA4 FOXP3 IL10 IL7R ITGA1 KLRB1 KLRD1 LAG3 NCAM1 PTPRC TIGIT
